Paper: PMC12394729
Gene lists read by software from the paper's tables and supplementary files (Rummagene). Names were converted to human gene symbols, whatever the organism studied; row order is not kept.

Column: FSN3-13-e70869.nxml-TABLE_1-Target
Genes (6): HSP90AA1, TNF, BCL2, SRC, ESR1, CASP3
